Paper: PMC12531853
Source: Rummagene, which extracts columns of genes from supplementary tables. Genes are given as human symbols even where the study used another organism, and not in the table's order.

Column: fgene-16-1624512.nxml-TABLE_1-SERPIN_name
Genes (12): SERPINA1, SERPINA12, SERPINA3, SERPINB13, SERPINB3, SERPINB4, SERPINB5, SERPINB6, SERPINB7, SERPINB8, SERPINE1, SERPING1
